Gene lists read by software from the paper's tables and supplementary files (Rummagene). Names were converted to human gene symbols, whatever the organism studied; row order is not kept.

Genes (1159): ALK, PZP, BCORL1, MAP3K1, NSA2, SLC2A3, TPTE, OR2T2, CCL4L1, GNA15, NPAT, LRP1, ARMCX4, LGALS8, OR2T27, MAGI1, ZNF148, RFC2, TAAR5, CTC1, OMP, ZNF133, PKN3, SP140L, SMARCA5, TMPRSS11B, CLCA2, PIGN, TMIGD2, EPC1, UCMA, COL11A2, DNAJC5B, DNAH3, GCOM1, BDP1, SMN2, ABCA12, SLC41A3, PRSS1, PSPC1, PHGR1, TMEM117, RFPL4A, MARK3, CNOT12, KRT75, GYPE, PSME2, CSGALNACT1, PPP1CC, AHNAK2, APIP, TBCK, KIF15, ROMO1, SYNRG, GPR62, XRCC1, ZNF623, FOXD2, OR10A2, TMEM239, OR9G1, ZNF717, HECTD1, SAA2-SAA4, CFAP91, SERPINI1, VBP1, FHOD3, HERC2, OR4C13, FCGR2A, NDUFA1, SUSD2, IL17RC, RAB42, CFAP210, TRAPPC8, GREB1, BAHCC1, HAUS4, RRBP1, USP6, HPCAL1, THEMIS, PIK3C2G, CLCNKB, EEF2K, ALPK2, ZDHHC12, MALRD1, HIVEP3, DNAH7, BRD1, SLC5A3, PARVB, ZFPM1, ADAR, RNF40, GPR31, CYP21A2, F3, FER, PRDM15, OR14A16, IGFN1, MRPL21, PPM1B, KIR2DL1, AKAP4, TTLL5, BCLAF1, HACD1, TNRC18, CTAGE4, ASAP2, HRNR, CYP27A1, PCDHA9, DTL, RAB6C, PHYKPL, NOX4, EBLN1, MAPK6, FBLN1, PEAK3, TSPAN15, AGAP9, FAT4, CROCC, ABI1, COL3A1, HNRNPR, GLIS3, RBMX, METTL22, ZNF721, RBM12, ZNF233, AFF3, C5orf34, FERMT1, CELA3A, OR5T2, PRUNE2, PNPLA7, ANXA11, DDX52, SCUBE2, SYNE2, PIGP, HLA-DRB5, IGSF10, KLRC3, CSF1, BBS2, ZNF469, CRYBG3, STRN, NEDD9, TBCC, TBC1D14, NPEPPS, MST1R, THBS1, AJM1, IGDCC4, CKAP2, FAT2, KIRREL2, PLCH2, EGFL8, NPR1, NEB, GAK, RFTN2, GLTPD2, TCF4, SCRIB, MAS1L, ZNF516, ARHGAP26, ACP2, ZMAT1, NR5A2, MMACHC, MUC16, NES, ZNF417, PDPR, CLCN3, CD8B, PCMTD1, GRB7, SCN10A, GPR171, ZNF518B, BLM, SIPA1L2, PDLIM5, DNAH1, ZNF85, DBN1, VARS1, KRTAP4-6, SMPD1, SAC3D1, ZNF587, ARID1B, MGAM, ADNP2, SLIT2, SRCAP, KCNE1, OR10H5, TMPRSS11E, CUX2, PDE1C, SETD5, BTLA, AQP8, IL24, DKC1, AKAP9, MYH7B, CLASRP, ATP8B1, KRTAP10-10, PSTPIP1, MYOF, ZNF541, IRS1, LAMA3, IL31, SCARF2, ANKRD17, RIPOR3, GNPAT, CRYAA, MYEF2, STIMATE, GPRIN2, DAPL1, LYSMD4, SLCO2B1, TAS2R19, TBC1D16, NCK1, ADAMTS14, KMT5B, CRAT, TSPOAP1, MTMR7, ZBED8, SEL1L2, NAT10, SLC5A9, ADGRG3, TSSK2, MST1, ASH2L, SPTA1, OR2L3, TAF7L, SLC26A2, TNFRSF8, SKI, ARFGAP3, DCP2, PLXND1, LRRC37A2, KLF14, PM20D1, ANKRD36, C11orf87, NUCB2, DNAI7, DDIT4L, OR13C2, PTBP3, PEX2, DMKN, ACIN1, TBC1D4, OR6B2, STEAP1B, BIRC6, PDSS2, ANO9, CDH11, NUP58, CYP4F3, MUC6, OCM, PARP4, CFHR4, CFHR2, SEMA3F, C18orf63, COQ4, OR8H3, VPS41, TRMT5, C12orf60, SFI1, MSS51, CDK12, ZSCAN30, MICA, APOL2, LY96, TMEM132B, CD80, TCP11L1, KRTAP4-9, ZNF208, OR51A2, TSHB, BTD, DNAH17, SAA2, KRTAP20-2, SVIL, LRP3, VEGFC, STX11, SLC9B1, GLT6D1, PLCD4, USP53, CLCN6, PATJ, LILRB3, NPFFR1, SLC12A1, OR10G4, SEMA6A, CALCRL, TMEM225, AIP, CLTCL1, ZNF526, SPIC, GUCY2C, OR2C1, NACAD, RBBP6, THUMPD1, OR6B3, AQP7, CHST1, CLCN1, BLTP3A, CD163L1, RP1, LIPI, DDX60L, AHDC1, MTCH2, DRC1, USP35, CRELD1, ZNF324, TUBGCP6, ZNF525, FRMD3, WWP2, BCAR3, MROH5, ZAN, HNRNPCL1, DDC, SCUBE1, UNC13C, LRCH1, ADH6, TAS2R50, STIMATE-MUSTN1, NAALADL2, TAS2R43, MYOZ3, OR4C5, KDR, LMBRD1, GUF1, SHOC1, MUC3A, TYW1, ASXL1, ALPP, COL4A1, NMUR2, CAPN2, KCNJ12, ZMYM4, ITGB2, ASPM, SPATA31F1, ADA, CERCAM, DNAAF3, BTG3, SLC18A3, PDE8A, GGA2, BANK1, MPC1, USP9X, MYO1E, TMEM216, FAM151A, FOXN2, PEA15, PDZRN4, NRAP, SRA1, LYZL2, AKAP8L, MUC2, CLCNKA, CCNB1, TAX1BP1, OR2T34, TMED6, FAM86B1, TNFRSF25, MICAL1, HMGB2, ATM, CPN1, CHMP6, SIRPA, CPQ, STIM2, BMI1, OR8U1, KIF9, OR8H2, EIF4G1, TRIM50, PARP3, OR2C3, SUMF2, ZP3, FAM81B, COL4A3, RGMA, PLD2, GLYR1, EHBP1L1, NLGN1, PIK3CD, TMEM120B, FOCAD, KPNA1, LTBP1, MAP2K3, PHLDB2, CHPF2, PRAMEF11, KRTAP9-9, URGCP, PEDS1-UBE2V1, ZC3H14, ANKRD30B, SETX, PTPRJ, TBC1D32, DNAH6, PMF1-BGLAP, OR4C46, ABCA2, MIS18BP1, PDCD1LG2, FARP1, VNN2, IL32, FBXO33, GPRIN1, OR2T29, ZNF443, FCGBP, AMER3, PRKD2, ADGRG6, POTEI, INSM2, LCE1F, NPDC1, TSSC4, TOR2A, TBC1D10A, RNF6, CACNA1B, DYNC2I1, DOCK5, KRTAP9-8, MUC4, CYP2A7, FOLH1, KIF14, UBE3A, PALM2AKAP2, ATP13A3, GSTCD, LUC7L3, CCDC74A, AP1B1, POPDC1, CCDC178, PPM1A, ZNF138, PARP14, ASXL2, RFPL3, HJV, RINT1, WDR89, SLC15A5, UNC13A, OR1D5, KRTAP9-4, BMP3, OR52I1, TNN, SDHAF1, TTC24, ADAMTSL1, UGT2A1, KATNIP, TF, MYCBP2, GINM1, SHPK, PPEF2, ZNF91, ZBTB7C, EXD1, TMEM247, ZBTB8A, METTL8, SH3TC1, GSTA3, MSRB2, MYO19, RBM44, NPIPB15, NEU4, R3HCC1L, LYN, E2F7, BRD9, POM121, KIF20B, KMT2C, NLK, BTBD8, FIGN, PGS1, E4F1, PODNL1, NBPF10, POLR2A, COL4A4, GSX2, CTU2, HYDIN, CR1, ESD, PXDNL, OR1E1, CD27, AMH, PADI1, HLA-B, TAS2R31, CACHD1, VPS18, CNNM4, ANKRD30A, MYL10, OR2T3, ZNF519, KDM4B, RMDN2, ENTPD2, TAF1C, CLIP2, SLC6A5, IQGAP2, TCHH, ZNF736, ZSCAN20, FAM186A, XRRA1, REG3A, CCDC136, SBNO1, TTC38, PPFIBP1, ATL3, KCTD19, POLR2E, MUC12, LOXHD1, SOWAHA, AKR1C4, NFKBIE, RSF1, IQCH, MTNAP1, KMT2E, BACE1, PDE6B, SACK1G, SYNGR2, HOXA5, LRP1B, OR1L4, HLA-DQA2, ANAPC5, KIAA1614, ATG2A, YWHAH, PRIM2, FBXO31, ATP2C2, ABCC6, ZDHHC11B, RP1L1, NXPE1, ITGA5, SYDE2, PROX2, NBPF14, AAK1, RFX7, CYP3A5, TTBK2, ITIH2, CWC22, C16orf96, PCDHA7, C20orf141, CPXM2, PYROXD2, MUS81, WDR25, CPA6, FAM185A, DPEP2, PRAP1, ATP7B, SYNE1, A2ML1, POLRMT, C11orf65, PABPC3, PEX16, CD180, CARMIL3, FCGR3B, MYLK3, LILRA6, CSMD3, CLEC18B, MEAK7, ERBB4, P2RX7, SRGAP2C, SRGAP2, SLC26A1, ERICH5, GPR179, ELAPOR1, SKIC2, TAS2R46, TIAM1, RBM20, OPTN, DNAH12, CLEC10A, SP140, ABCA13, FRG1, ZNF517, HEYL, MUC20, CCDC102A, MOCOS, PREX2, CGNL1, NUBP1, CRB2, RBBP8NL, OR5B12, C8orf74, CPEB2, BOD1, ULK1, MGAT4B, CASP12, TRIM13, RAI2, SSTR4, HEMK2, CAMKMT, PIGK, GRB2, CES1, PRC1, OR6Y1, TBC1D17, ZRANB3, NOTCH1, OR2T5, ZG16, FAT1, KRTAP10-1, MNDA, KIAA0040, UTP20, TLR5, SLC6A7, TNRC6A, STK33, AVPR1A, SRPX, ITPR2, RNF139, CD200R1L, PPP1R3A, SLC12A8, POLN, DNAH10, SEC63, HNMT, LRP6, PRDM4, CCN2, OR10H3, PDE4DIP, HLA-DQB1, FN1, TSLIG2, CCHCR1, ZCCHC12, PPFIA4, TNXB, ST6GAL2, TLE4, SLC22A5, MIA3, DYNAP, STX2, NCKIPSD, GC, PROP1, HLA-DQB2, EPHA6, SALL1, TPSD1, MAGIX, SAXO5, CACNA1C, GATD3, HNRNPF, SBF2, CNPPD1, MAF, DSG3, SPTBN5, OR5D18, A2M, CTAGE9, C1orf116, KIR3DL1, LGALS16, PRSS57, XIRP1, OR13C5, ZBTB20, C1orf174, MFSD8, MYZAP, RRP9, ELMOD2, SHTN1, USF3, ATAD2B, OR6C4, PTPRN2, POM121L2, KRTAP10-2, RNF213, SNTB2, ENGASE, MICALL2, ANGPTL5, CLK1, DEFB107A, TUBGCP2, TTN, CCSER2, CIMIP2A, LRRC8C, HKDC1, CCDC106, ARHGEF10L, ANKS1A, MYLK, KDM6A, VMA12, ACAD11, NHSL2, OR2T35, SPTBN2, ADAP1, OR5P2, KIAA1549, ZNF607, LIMD1, PRH2, ODF2, CLEC18C, CLEC16A, FBN3, FGGY, DOCK3, MYO1F, GXYLT1, LYAR, ARAP2, BMP8B, SPANXD, C2CD2, NOTCH2, WDSUB1, OR2H1, NR3C1, BAZ2A, MFN1, CPZ, PLIN4, NOL4L, SPECC1L, BHLHE22, DSC3, HFM1, ZNF785, CDT1, GDPGP1, PISD, KLK5, ECEL1, CEP170, GLB1L3, TTC39C, MLH3, ZNF484, ANKAR, OR2L8, VMP1, TMPRSS15, OSBPL5, CNTN5, NBPF1, ZBED6, SACK1H, AIF1L, ZNF667, OR5L2, ABCC2, MYO10, PEDS1, EXPH5, HSD17B6, OR2A1, DNTT, OR5W2, ERCC5, PTPRH, VPS35L, SYNDIG1, BCL2L2-PABPN1, PDCD4, F5, SIPA1L1, PALM3, ADGRV1, KICS2, SHROOM4, ZBED11, HCLS1, ZBED4, MYO15A, CELA2B, ANKRD36C, KRT10, ZNF681, OR51A4, ACAA1, PDXDC1, MPP7, MTF2, NOS1, ING1, CEP89, FREM2, COL4A6, NPY4R, POLR3K, UBQLNL, KAT6B, MFN2, ATP7A, TAS2R30, ZNF322, BTBD16, HIVEP1, FBXW10, CHD6, OR4C3, SMG8, MSL2, ZNF473, MCPH1, TBC1D3, SLC25A46, PCDHGB6, RFPL4AL1, LMO7, DTX2, RHPN2, REST, RPH3A, PRSS3, SLC10A5, GRIK1, ADAM21, OR2L2, PCK2, WDR87, FFAR3, PPP1R15A, PYY, FAM120C, EMILIN1, HLA-DQA1, KANSL1, RBM12B, HLA-C, CYB5R4, COL18A1, MAP2, SAMD12, PSME4, CAP1, FHL3, PGBD3, EPPK1, SPATA6, CARNMT1, AXL, ADAMTS18, FBRSL1, LDLR, RNF215, CIDEA, ZNF616, DLK1, ITGAV, TRMT9B, GPR137, FBN1, NWD1, EML4, HECW2, SLC19A1, DHTKD1, DNPEP, CRNKL1, FETUB, WDR13, PDE11A, FAM153A, TUBA3C, SHANK3, TRIM69, SRRM2, HSPG2, HSF5, AKAP3, BCL2L2, RELN, SF3B3, HDLBP, NR1D2, RBM6, TCIM, DDX55, TBXAS1, OR12D2, RNF126, RBM19, TAB3, WHRN, DCC, NRBP1, APOB, ZNF404, SLC60A2, DDX5, LMNTD1, UGT8, MAST4, SARM1, HLA-A, KIF3C, GCC2, SAMD11, GRID2IP, TIMM23, PRDM9, GRIP1, GRAMD1C, ADGRL3, PPIAL4G, EEF2, REXO1, WDR17, PPFIBP2, PKD2L1, POLQ, HLA-DRB1, WSB1, CATSPERT, ZBP1, FAM167A, CHAF1A, RTTN, PIBF1, RHOD, PPP2R5A, ZBTB40, DMTN, KL, NADSYN1, OR2T12, NCF1, TXNDC12, TACR2, LRTM3, PTPRS, CUBN, VPS13A, IGSF3, PCNX3, MYH13, TJP1, ZNF595, GEMIN4, TMEM174, AOX1, SMIM12, ZNF43, WSCD1, RECQL5, SMC1B, PIKFYVE, TRIM42, ZNF676, LIN37, SLC39A12, ZNF141, RPL7A, PTX3, ZDHHC11, HLA-DMB, USP24, SYTL2, TRPV3, USP45, ALDH3B2, JMJD4, TECTA, PARD6B, AHNAK, PCDHGB3, SMARCE1, RASA4, MAGEC1, ZNF511, LAMA2, NIN, GTF2IRD2, LY6G6F, ERCC4, COL2A1, ZNF419, CDV3, ADAMTS10, INTS2, MTUS1, DMWD, ADAMTS19, PIDD1, SLC25A52, RGS22, C1QTNF9, ROBO2, PMF1, CIMAP2, DGKB, HTRA1, MID1IP1, DNAJA3, SLFN13, OBSCN, MID1, OR5P3, BTNL8, OR10J1, FER1L5, FCGR3A, PRG4, OR1E2, OR4B1, MTO1, VCAN, TEKT4, KBTBD13, UBAP2, MAN2C1, DNAH9, IFT140, NAB2, ALKBH3, SON, GZMM, IFT81, CYP2A6, FRG2B, HMCN1, LOXL2, FANCD2, MUC5B, GCN1, MLLT6, PTPA, KRT82, RADIL, MTG1, PABPC4, UBXN11, CACNA1S
Column: 41467_2019_10510_MOESM8_ESM.xlsx-CBt13d10-2-1_33_hCBL_02-EFF_GENE
Caption: study are available in the European Genome-phenome Archive (EGA) database under the accession code EGAS00001000**5**  Supplementary Data 5

Genes (1092): ZNF736, LRP3, GUF1, SLC10A5, SLC9B1, UTP20, FBXO31, IQGAP2, FHOD3, PHGR1, UPK3B, CAP1, PTBP3, MUC20, STIMATE, TRPV3, PREX2, SIPA1L2, PCMTD1, TTBK2, CRYBG3, C1QTNF9, NCF1, TAF7L, SRA1, PIGK, SYNRG, KIF15, HEMK2, PTPRH, FGGY, ASPM, DMWD, TLR5, BCL2L2-PABPN1, DNAAF3, EIF4G1, OMP, VBP1, SLC5A3, CCL4L1, ASH2L, CRELD1, GXYLT1, WDR13, SALL1, ADNP2, HECW2, ZBTB7C, SLC19A1, IQCH, DHTKD1, E2F7, FCGR3A, SLC2A3, CACNA1S, SYDE2, SAA2, BIRC6, OXCT2, UGT2A1, OR51A2, ZNF721, OR5L2, ZP3, BLM, CARMIL3, RFTN2, SIPA1L1, PARP3, PLCH2, SRPX, MYZAP, LRTM3, GYPE, JMJD4, CEP126, SRCAP, NEDD9, CD80, CAPN2, OR1D5, ABCC6, ZDHHC11B, ADA, CSGALNACT1, PMF1, IL32, CGNL1, KMT2C, INTS2, LYAR, C5orf34, KRTAP4-9, CR1, BHLHE22, XRRA1, GRAMD1C, RNF215, SLC26A1, SEL1L2, SPTA1, NADSYN1, SLC5A9, CPA6, PRAMEF11, DDIT4L, PLD2, NES, PLCD4, FRG2B, MAGEC1, SLC25A46, CLTCL1, RNF126, RECK, DYNAP, RGMA, DCC, ZNF417, ZNF85, ATP8B1, AP2M1, GLT6D1, RNF40, MTUS1, TAS2R46, EIF3C, RP1, CLEC10A, PRDM9, TYW1, ZBED8, ZSCAN30, POLRMT, CCN2, PLIN4, DCP2, MUC4, VPS35L, PTPA, KAT6B, ZNF595, HRNR, USF3, ARAP2, TECTA, KRTAP9-8, AMER3, WDR25, COL4A6, KIAA1614, CLEC16A, ING1, DNAH1, CNTN5, HLA-DMB, RNF213, ARHGAP26, EXD1, ELAPOR1, ZAN, BTNL8, SPATA31A3, CDT1, MTG1, IL24, BAHCC1, C11orf87, C8orf74, ERICH5, KBTBD13, RTTN, BACE1, NOX4, TBC1D25, ADH6, OR2L3, OR4C3, LY96, TNRC18, RAI2, SLC39A12, AGAP9, GAK, GUCY2C, FER1L5, OR8U1, SCN10A, PABPC3, PCDHA7, GDPGP1, IGSF10, PCDHGB6, BDP1, GPR62, TAS2R43, FAM151A, SLC6A7, BTLA, TCP11L1, TMEM247, LRP1B, CIMIP2A, PALM2AKAP2, BAZ2A, DMKN, DNAH12, CLCNKB, COL4A1, HLA-A, ZNF133, CMIP, ADGRG3, OBSCN, ZBTB20, SYNE2, TLE4, GAA, TCHH, MTCH2, DRC1, ZBTB40, NOP56, GZMM, MMACHC, FAT4, CACHD1, LRRC37A2, KDR, BCLAF1, MGAT4B, FKBP1C, LIPI, CRB2, POLQ, AAK1, EHBP1L1, MSL2, OR12D2, BANK1, UBAP2, OR52I1, NACAD, FAT1, HLA-B, CYP3A5, FAM186A, SLC12A1, RFPL4AL1, BMP3, PTX3, WSB1, SHANK3, ENTPD2, ACIN1, USP45, WWP2, RSF1, MAGIX, NUP58, SON, SKIC2, TNFRSF25, LIN37, CEP170, PDZRN4, CD163L1, OR2C3, SLC23A1, SYTL2, F5, ATG2A, EEF2K, PKD2L1, SLFN13, ZNF676, SRRM2, RECQL5, TRIM50, VNN2, DSG3, MUS81, SKI, TMEM132B, HMCN1, LYZL2, ZNF511, MICALL2, MSS51, ALPK2, SACK1H, MAP2K3, POM121, TBC1D4, CHD6, STRN, PTPRJ, PIK3CD, OR2L8, TMEM239, TAB3, KRTAP10-2, TRMT5, MYCBP2, CPQ, ZNF541, ZNF473, RBM44, TMPRSS11E, NWD1, FBXW10B, FAT2, BCORL1, SEMA6A, GPRIN2, COL4A3, GRID2IP, POLR2A, GATD3, NEB, POU5F1B, SLC6A5, OR10J1, BTD, A2ML1, TOR2A, DNAH17, ZNF443, ARID1B, FAM120C, BRD9, ODF2, PCDHB8, MYEF2, TAP1, HNMT, NDUFA1, ZNF212, LAMA2, CROCC, HERC2, BCL2L15, MUC12, IFT81, AQP8, OR5W2, ELMOD2, NR1D2, REST, CCDC136, ZDHHC11, GLIS3, TIAM1, PCDHGB3, ZFPM1, P2RX7, VCAN, ACAD11, NPIPB15, PDLIM5, TBC1D3, KMT5B, TXNDC12, HDLBP, ANKRD30A, PPP1R3A, OR51A4, MSRB2, ALKBH3, CCHCR1, MEAK7, AIP, FARP1, RBM19, OR4C5, ADAP1, IGDCC4, ADAR, OR6Y1, SRGAP2C, PRH2, DNAH3, ALK, ZNF233, PARP4, SLC12A8, DBN1, AHNAK2, TIMM23, PEA15, RBBP8NL, GCC2, ABCA13, PZP, KRT10, LMO7, METTL22, TAF1C, PHYKPL, CEP89, MICA, CCDC178, SPATA6, DNPEP, C1orf174, FBLN1, RBMX, NR3C1, THUMPD2, TBC1D10A, CUBN, VPS13A, DDX52, AHNAK, ZNF785, ADAM8, SLCO2B1, SMG8, ATP2C2, OR8H2, ERICH6, PROP1, ROMO1, OR2T5, FN1, OR2T34, ZNF667, TMEM216, IRS1, AVPR1A, MYO19, MAF, UGT8, CALCRL, ZNF717, VARS1, MGAM, HFM1, HIVEP3, ACAA1, ITGAV, LOXHD1, DOCK5, ST6GAL2, NPEPPS, TNRC6A, PPP1R15A, ZMAT1, BBS2, DNAJA3, ATP7B, GC, GRIK1, PEX16, ITGB2, CYP2A6, CHST1, XRCC1, SBNO1, CACNA1B, ALPP, KCNE1, GNA15, SLC15A5, ABI1, MTO1, COL11A2, AKAP4, CSMD3, CPZ, NPAT, SPATA31F1, OR9G1, OSBPL5, FAM86B1, RAET1L, FAM185A, LMNTD1, CD180, BTBD8, GNPAT, KIF3C, KRTAP4-6, AMH, THEMIS, DDX55, RAB42, SLC18A3, OR6C4, CFTR, VEGFC, TUBA3C, MARK3, PARVB, KRTAP4-8, ZNF518B, NAALADL2, ZNF469, MUC5B, NCKIPSD, PCNX3, TJP1, OR1L4, EPHA6, XIRP1, PGBD3, MUC2, SCUBE2, CNPPD1, PATJ, OR2T27, REG3A, QPRT, MROH5, EML4, GTF2IRD2, TPSAB1, ZNF607, ERCC4, ZNF623, MST1, ALDH3B2, BOD1, TSSK2, FCGBP, PIKFYVE, NBPF1, CTAGE4, SPTBN2, GSTA3, TBC1D32, HLA-DQB2, STEAP1B, PADI1, HACD1, NCOR1, KRTAP9-9, TCIM, GPRIN1, SYNGR2, POPDC1, SPTBN5, MAPK6, PIGN, NFKBIE, TPSD1, CKAP2, AQP7, ITPR2, ANGPTL5, CYP21A2, OR6B3, CACNA1C, TRMT9B, HKDC1, CLIP2, ZRANB3, PRIM2, HSPG2, BMI1, PDE6B, NBPF10, SAXO5, SYNE1, ZDHHC12, PDE1C, TMEM120B, PDCD1LG2, ZNF681, METTL2B, NPFFR1, WSCD1, SHROOM4, TAS2R50, COL4A4, THBS1, CLEC18C, OCM, UNC13C, GPR171, FFAR3, KIF9, ATP13A3, TSLIG2, FHL3, TBXAS1, PCDHB13, MLH3, HOXA5, SBF2, TTC39C, FBN3, PRUNE2, RRP9, DAPL1, RHOD, TUBGCP2, OR5B12, RIPOR3, APIP, MYL10, NMUR2, LRRC8C, ADGRL3, SARM1, TNFRSF8, CSF1, MFN1, AHDC1, PDXDC1, CD200R1L, MICAL1, GSX2, PARD6B, PTPRS, LGALS16, ZNF208, AVIL, HJV, PRG4, MID1IP1, URGCP, CNOT12, TPTE, MYH7B, COQ4, CYB5R4, C18orf63, LIMD1, STX2, MTMR7, SSTR4, TBCK, R3HCC1L, OR10H5, ZNF43, MFN2, HYDIN, GRB2, SF3B3, ADGRV1, SETX, ABCA12, DTL, TSPOAP1, RAB6C, MCC, NOS1, GCOM1, KMT2E, FOCAD, TAS2R30, DEFB107A, TNN, MST1R, NPDC1, CRYAA, PDE11A, CD8B, DSC3, CLCN1, TAX1BP1, PDCD4, KIAA1549, ADAM21, UNC13A, PIGP, OR2T3, DMTN, ZDHHC13, RFPL4A, TBC1D16, ZNF484, CELA1, PTPRN2, PPIAL4G, KIF14, SRGAP2, POTEG, ANKS1A, ULK1, TSPAN15, JMJD8, GLTPD2, NPR1, LAMA3, PGS1, FREM2, USP6, DNAI7, KL, NXPE1, PPFIBP1, LOXL2, AKAP8L, CFAP91, LILRA6, KCTD19, TMEM225, KDM4B, RFPL3, FBXO33, COL3A1, NOTCH1, GREB1, OR5D18, TMEM174, ANXA11, MOCOS, EPS8L2, PIK3C2G, UBQLNL, APOB, ECEL1, BRD1, ZBED11, KLK5, PNPLA7, CPN1, MIS18BP1, BCL2L2, ADGRG6, MYO15A, OR10H3, SLC22A5, ADAMTS19, RMDN2, MUC3A, CFAP210, SDHAF1, NEU4, ZNF516, C19orf12, PPFIBP2, TAS2R31, MAGI1, MUC16, ATAD2B, USP35, NAT10, RFX7, ZBP1, TEKT4, ZSCAN20, SUMF2, LYSMD4, IGSF3, SVIL, CASP12, TTC38, E4F1, CCDC106, PYY, TCF4, VMA12, CYP27A1, ANKAR, ATM, PPEF2, VPS41, DEFB104A, CRAT, PRSS57, TMIGD2, MAS1L, ADAMTS18, NUCB2, TBC1D17, TSHB, FBN1, CLCA2, PDE4DIP, NUBP1, PSTPIP1, LRP6, CPXM2, KPNA1, HLA-DRB5, OR2T2, MTF2, PDE8A, FAM167A, C1orf116, CCSER2, LILRB3, SCUBE1, IGFN1, ABCC2, CATSPERT, SH3TC1, ZNF525, VPS18, ZNF419, ADAMTSL1, LRP1, NOTCH2, MYH13, PCK2, RBM20, DRC8, SHOC1, GSTCD, SLC26A2, ATG16L2, TRAPPC8, CCDC102A, AKAP9, OR6B2, SIRPA, PIBF1, KRTAP9-1, IL31, NPY4R, SMPD1, HLA-DQB1, ITIH2, SMN2, TMED6, TRIOBP, ZBTB8A, NRBP1, SLC41A3, RGS22, PRAP1, TMPRSS11B, TTLL5, PSME2, PRSS3, RELN, MAN2C1, WDR89, WDR87, F3, SAA2-SAA4, PDPR, PSME4, DTX2, FRMD3, CLCNKA, ENGASE, MTNAP1, TTN, HLA-C, RRBP1, REXO1, DGKB, LMBRD1, BLTP3A, PALM3, TTC24, PEAK3, CTAGE9, PYROXD2, FCGR3B, CLEC18B, COL2A1, CTC1, ANO9, ADPRM, NAB2, LRCH1, HLA-DRB1, TAAR5, MCPH1, CHAF1A, TRIM69, PEX2, MUC6, SOWAHA, PROX2, ZG16, POTEF, TF, POM121L2, LDLR, KRT82, KICS2, OR2T35, ADAMTS14, PODNL1, C12orf60, GRIP1, HLA-DQA1, TSSC4, SAC3D1, MYO1F, AGAP6, PARP14, IFT140, MYOZ3, COL18A1, MYO1E, STIMATE-MUSTN1, APOL2, MYLK3, ABCA2, OR4B1, HSF5, GEMIN4, CWC22, DLK1, CD27, NOMO1, CERCAM, GPR137, HLA-DQA2, DNAH6, RFC2, ZNF587, RPL7A, ERCC5, USP53, MIA3, OR10G4, KANSL1, ZNF517, GLB1L3, PLXND1, OR2L2, ACP2, SPECC1L, AKR1C4, GLYR1, METTL8, CFHR2, DDC, AIF1L, SPIC, SEC63, ATP7A, DNTT, HIVEP1, AP1B1, CYP4F3, PKN3, AXL, NR5A2, INSM2, SNTB2, POLR2E, PM20D1, THUMPD1, AJM1, KRTAP9-4, ANKRD36, C20orf141, AFF3, NRAP, PIDD1, DDX60L, BTBD16, ASXL2, FRG1, EPC1, FANCD2, MPC1, ORM1, BMP8B, KLRC3, OPTN, CFHR4, POLN, TMPRSS15, GCN1, NBPF14, ASXL1, OR5T2, PDSS2, SACK1G, KCNJ12, TMEM117, SPANXD, FAM81B, FBRSL1, TUBGCP6, SAMD12, OR4C13, AOX1, TNXB, DPEP2, SP140L, BLVRB, PCDHA9, PPFIA4, AKAP3, GPR31, RASA4, OR4C46, ZNF138, LTBP1, OR2C1, NBPF20, SMC1B, CIMAP2, ERBB4, ZNF322, LGALS8, OR8H3, FETUB, WDR17, C16orf96, ROBO2, TRIM42, CES1, GINM1, PRDM15, EXPH5, MYLK, OR14A16, GRB7, SYNDIG1, DYNC2I1, SCARF2, WDSUB1, NIN, HTRA1, FBXW10, CIDEA, ARFGAP3, RP1L1, UCMA, THBS3, FOLH1, PSPC1, COX10, ANKRD36C, GGA2, KATNIP, ARHGEF10L, SCRIB, OR2T29, ZNF18, HNRNPCL1, HCLS1, MYO10, SHPK, FER, SMIM12, EBLN1, KRTAP10-1, PRKD2, OR13C2, RADIL, HEYL, FOXD2, GPR179, STK33, CELA3A, MYOF, MALRD1, IL17RC, STIM2, CLCN6, ADAMTS10, OR13C5, A2M, ARMCX4, KIRREL2, WHRN, PRC1, OR2A1, POLR3K, ITGA5, TBCC, HAUS4, DNAH10, HECTD1, PHLDB2, MAP2, MLLT6, CLASRP, KIR3DL1, ZNF141, NKD2, CUX2, ZNF526, KRT75, DNAH9, JAK2, EPPK1, PRSS1, UBE3A, CELA2B, PXDNL, DOCK3, PMF1-BGLAP, NOL4L, TAS2R19, ZNF404, SNX13, SAMD11
Column: 41467_2019_10510_MOESM8_ESM.xlsx-CBt13d10-2-5_37_hCBL_05-EFF_GENE
Caption: study are available in the European Genome-phenome Archive (EGA) database under the accession code EGAS00001000**5**  Supplementary Data 5

Genes (124): LOXL3, CABLES1, SOCS2, PLCB4, BHLHE40, PDE4D, PLXDC2, RORA, ALDH1A1, ARHGEF11, MACC1, SIGLEC10, GPT2, ELL2, AJAP1, CCND2, IGF2BP2, S1PR3, NYNRIN, IRX3, FAM81A, ATP1B1, FBLIM1, GLB1L2, IRF5, BASP1, BTK, PCCA, IL18, TSPAN15, CXCL8, MYO1E, SIGLEC12, NUDT16, FCRL3, ALOX5, PLA2G4A, JAKMIP1, DAB2, GABARAPL1, CFH, PPM1H, LGALS12, CRTAC1, DZIP1, NETO1, CLDN5, CD33, SIGLEC6, TTC28, ZNF516, HLA-DPA1, ZSCAN9, HABP2, ACE, DNAJC12, GZMA, EPHX2, SLC27A2, WDFY4, ID3, RXFP1, FES, TAC3, MTSS2, GSTM1, ATP8A2, PARD3, KSR2, CTBP2, IFI44L, SERPINB6, LONRF2, ASPH, SIPA1L2, SYT11, TFEC, SARDH, DPP4, DOCK1, HLA-DMA, CD34, SCN9A, AASS, ATP6V0A4, HPGDS, SYTL3, SEC14L2, CYSLTR1, SLC35F3, PTGS2, SAMHD1, MSC, STAT4, CCR6, ARRDC4, GPC4, MYO1A, CRACD, ANKRD1, GLB1L3, PMEPA1, PLD1, ELAPOR2, TTC16, HSH2D, HLA-DPB1, SH3BGRL2, PTGS1, LIN28B, DST, B4GALT5, PDE4B, PITPNM2, COMMD3, IL1R1, NDFIP2, TP53I11, LPCAT2, CD200, WNK2, TNIK, PTCRA, HEY1
Column: 41467_2019_10510_MOESM7_ESM.xlsx-SuppData4-Unnamed_0
Caption: in vitro and corresponding primary NLTB leukemias that had developed in vivo (Supplementary Data **4**)  Supplementary Data 4

Genes (125): KSR2, EPHX2, SEC14L2, PLA2G4A, DNAJC12, PLXDC2, TAC3, CYSLTR1, ATP6V0A4, SCN9A, CCND2, MYO1E, NETO1, DST, HPGDS, AASS, CABLES1, IL18, TP53I11, S1PR3, HLA-DPA1, MSC, ALDH1A1, ACE, CRACD, FBLIM1, FES, ATP1B1, RORA, DOCK1, WDFY4, BHLHE40, ZNF516, PMEPA1, BTK, CD200, JAKMIP1, PLD1, SYT11, LIN28B, PLCB4, TFEC, WNK2, HLA-DPB1, SYTL3, TTC28, GLB1L3, PCCA, FCRL3, LONRF2, ASPH, CLDN5, ALOX5, PTGS2, ATP8A2, PTGS1, CXCL8, PDE4B, GPT2, IRF5, NPBWR1, PPM1H, ZSCAN9, CFH, SOCS2, SLC27A2, SIPA1L2, GZMA, TTC16, CRTAC1, SAMHD1, TSPAN15, SIGLEC6, FAM81A, COMMD3, ELAPOR2, SARDH, NYNRIN, ELL2, IL1R1, HEY1, CD33, DPP4, HSH2D, SLC35F3, RXFP1, CCR6, ANKRD1, BASP1, DZIP1, PARD3, B4GALT5, MYO1A, HABP2, LGALS12, NDFIP2, IFI44L, SH3BGRL2, ARHGEF11, HLA-DMA, IRX3, ARRDC4, PTCRA, GSTM1, AJAP1, GABARAPL1, STAT4, IGF2BP2, ID3, LOXL3, LPCAT2, MTSS2, SERPINB6, PDE4D, GLB1L2, SIGLEC12, SIGLEC10, CD34, MACC1, CTBP2, GPC4, PITPNM2, NUDT16, TNIK, DAB2
Column: 41467_2019_10510_MOESM7_ESM.xlsx-SuppData4-symbol
Caption: in vitro and corresponding primary NLTB leukemias that had developed in vivo (Supplementary Data **4**)  Supplementary Data 4

Genes (460): CST3, APCDD1, ZFHX3, HOXB4, GFI1B, PPP1R26, ANKRD33B, GLP1R, CCRL2, LAG3, IKZF3, TSHR, EFCC1, CFAP92, CD34, CEBPD, PPAN, GFOD1, AR, SCN7A, CX3CR1, NEGR1, DPF3, HOXA7, CCSER1, MYCN, CA2, PLSCR4, ACVR2A, PTGER3, LMO2, PTGS1, P2RX5, KLRB1, GIMAP6, DISP3, STAT5A, CLDN5, CALN1, MYO1B, GLRB, VAV3, RASAL2, GIMAP8, FURIN, SULF2, PTK2, WASF1, SERPINA1, SLC29A1, TLR7, TNFRSF13C, THBS1, CD244, DDR1, BTLA, RNASE2, FBLN1, PAFAH2, ALDH7A1, FYB1, BEST3, PTPN14, CLCN4, KCNK5, FOXO6, MNDA, SMAD3, BCL2L14, B3GNT7, BTN1A1, GIMAP5, PRKCA, SOX5, CD6, DENND2B, OBSL1, MYCL, PLAAT5, RIMS2, CXCR4, ST14, CD80, WWC1, PLXDC2, PKP1, CNOT6, IL17RB, ARPP21, FLT4, HOXB3, ID3, CR1, GLDC, TFRC, SIT1, ZNF366, BNIP3L, PTPN13, CCNA1, RUBCNL, GLI2, PDLIM1, SLC7A3, CD247, SERINC5, KANK4, CRYGN, TGFBI, SLAMF6, FXYD6, STEAP3, CD1A, ALS2, HEY2, VWDE, RTP5, ABCA9, CHI3L2, RCVRN, PLPP3, PPAN-P2RY11, FAM110A, FSTL3, MARCHF1, PTCRA, RXFP1, F2RL2, SLC43A2, CXADR, KCNA1, NNMT, HOXA10, FAM81A, CR2, ARHGAP24, OAZ2, THRB, ERG, RBPMS, DACT1, TGFBR3, NPR3, GPRC5C, ENPEP, RAG1, OLFML2A, PTPRM, DPP6, ABTB2, CAMK4, ITGA1, CDK14, CYYR1, CD1C, LAPTM5, WFS1, TNFRSF18, CD40LG, ALPK2, GPR15, SLC25A37, FLT1, ACACB, SCGB3A1, CYB561, ZNF492, FBN2, XIRP2, NEIL1, SEMA7A, STON2, GAS7, TOM1L1, BANK1, CDYL2, KRT72, CD300E, ST8SIA6, TTLL10, VIPR1, LYZ, PNOC, TNS3, SHFL, HEYL, NRXN2, PTGS2, CD8B, POU4F1, SH2B2, TTYH1, MPO, IL2RA, MYO7B, DUSP4, FCRLA, ZDHHC19, HOXB2, DKK1, BHLHE23, ANGPTL6, FCER1G, HLA-DQA1, EPX, LRRN1, RAG2, FXYD2, PTMS, SERPINB10, CASP3, NMNAT3, KRT73, RASL12, THEMIS, IRX3, NCR2, CRTAC1, SLAMF1, NFE2, FHIT, CA8, TRIB2, PPEF1, PRTN3, DTX4, NKX3-1, PRR5, SLCO3A1, SIGLEC6, CD4, ZBTB46, CRYBB1, S1PR3, MMP9, SHD, HS3ST3B1, HOXA9, MS4A3, EXD3, LILRB4, MS4A6A, SLC1A3, ICOS, JAZF1, SLC7A11, ASIC1, IL32, SCUBE1, SORBS2, GRIP1, ALDH1A2, ARHGEF17, RAB20, MIPOL1, NR5A1, SMPD3, GFRA3, MYLK, FKBP5, BLNK, FAM124B, CHRNA6, FLT3, ZNF385A, MGAM, ZBTB16, CALHM6, SLC4A3, KBTBD13, CD72, NTN3, BATF3, CAMK2D, ITGA2, LOC400499, FLRT1, F2RL1, KCTD12, RTN4R, DMTN, CASS4, ADAM19, SLC24A3, KIF13A, PLK2, CALD1, SYNE1, BMP10, PACSIN1, LILRA4, CD84, CUEDC1, JCHAIN, EPAS1, SLC7A8, NLGN4X, GPSM1, IL13RA1, HOXB6, PCYT1B, SLFN14, FCN1, SLC22A15, DMD, LIN7A, NHSL3, HOXA5, PITPNM2, CCR8, MFAP4, LRRK2, SH3PXD2B, KCTD15, RNF157, ARHGEF12, CLEC10A, UCHL1, S100A8, PDCD1, CYBB, RBMS3, OLFM1, EHD2, KIT, PBX1, ZNF660, DZIP1, TAMALIN, CLEC4C, MED12L, CLEC12A, VEGFA, EFEMP1, SPIB, TNFRSF4, CSGALNACT1, P2RY2, DNTT, ADGRE2, LRRC32, CD40, TNFSF8, TBC1D9, SETBP1, FAM171A1, GPR183, CD300A, DCLK3, MEF2C, ACOXL, TERT, ADAMTS10, CLVS2, SLAMF7, IQSEC1, CLDND1, DUSP16, LDLRAD3, SLC16A9, NINJ2, OSBPL5, CD28, MYO1E, FBLN7, PTPN6, USP44, MEX3B, NAV1, SLC27A2, ABCA1, LAMC2, ADGRB2, GAS1, ITGAX, JAML, DSCAML1, PPP1R1C, P2RY10, H1-0, LCT, PDE7B, HOXB5, P2RY11, ATF3, CYP46A1, RHOU, MTURN, HES1, S100B, MFSD2B, C1QTNF4, PI16, TIFAB, SORBS1, ADCYAP1, PDE9A, GPR17, DDIT4, RASA3, MPEG1, MYO18B, SMOX, MTHFD2, PLEKHG1, AJAP1, GCSAML, SH3BGRL2, GNAL, GRAMD2A, FHIP1A, KIF26B, ZNF439, STAT3, CA6, RAB3B, CDH1, EGFR, PODXL2, PARM1, FERMT2, CHRNA9, SLC2A6, TCERG1L, RASGRP1, SERINC2, NRARP, CD36, PGLYRP4, ASCL1, SELENOW, CHDH, PDE3A, CSF3R, RNF168, PDGFC, CCNJL, LIMCH1, RORA, HLA-DQA2, IL1B, TACR1, ELFN2, OTUD1, ACE, TAL1, RORC, COL5A1, ITGB5, SLC8A1, CABLES1, MAFB, GLIPR1, SACK1A, PIK3C2B, TRERF1, CCR2, CHRDL1, SHANK1, SAMSN1
Column: 41467_2019_10510_MOESM6_ESM.xlsx-SuppData3-Unnamed_0
Caption: (days 14 and 24), and identified 468 differentially expressed genes (Fig. 5a, Supplementary Data **3**)  Supplementary Data 3

Genes (458): CLEC10A, DDR1, PTGS1, SLC1A3, CHRDL1, SLC22A15, TTLL10, TFRC, ABCA9, NHSL3, FBLN1, SLC24A3, THRB, FLT4, FBN2, FERMT2, LAMC2, CAMK2D, RAG1, BLNK, CYBB, TRERF1, CD8B, STAT5A, KCTD12, ANGPTL6, DPP6, PTGS2, ZNF492, PDE9A, SCUBE1, CXCR4, ITGA1, OTUD1, FKBP5, SIGLEC6, ADGRB2, MYO1E, RORA, RNF157, JCHAIN, IL1B, EXD3, DDIT4, CD300A, CDYL2, HOXB4, SHD, CUEDC1, GAS7, LRRC32, SLC16A9, P2RY10, RTP5, MTURN, SERPINA1, TERT, PIK3C2B, AJAP1, RAG2, CEBPD, IL17RB, OBSL1, VAV3, ERG, DACT1, LCT, RTN4R, CD34, SLC8A1, LOC400499, PKP1, RUBCNL, CHDH, MS4A3, LYZ, ZDHHC19, GLRB, PTPN6, SERPINB10, MAFB, CABLES1, H1-0, GIMAP5, RASAL2, POU4F1, BCL2L14, CD72, WWC1, TLR7, PCYT1B, KLRB1, IRX3, FLT3, BMP10, HOXA7, SLC27A2, ALPK2, CR1, CASP3, MS4A6A, IKZF3, SORBS2, STAT3, ZBTB16, SLFN14, NRXN2, NEGR1, CA8, KANK4, KRT73, SPIB, EHD2, SH3BGRL2, SLC4A3, KRT72, PRTN3, RAB3B, UCHL1, SULF2, GLDC, ATF3, S100B, OSBPL5, AR, TIFAB, NEIL1, LRRK2, LILRB4, CLDND1, KCNK5, DCLK3, MEX3B, NRARP, TTYH1, GPRC5C, FHIP1A, RCVRN, CCSER1, BEST3, PODXL2, PTPN13, ABCA1, FURIN, CR2, ALS2, SCN7A, DENND2B, ST14, SLC7A11, IL2RA, ARHGEF12, MFAP4, FBLN7, COL5A1, EPAS1, GFI1B, SLC25A37, STON2, BANK1, EPX, TRIB2, KIF13A, MIPOL1, ID3, DZIP1, MTHFD2, WASF1, SELENOW, SLC7A8, XIRP2, CSF3R, CASS4, CNOT6, NR5A1, LILRA4, TOM1L1, DTX4, PDCD1, KCTD15, CD36, MYLK, FLT1, HEY2, CCR8, TNFSF8, SLC29A1, KCNA1, CCNJL, CD84, USP44, CLEC4C, SORBS1, NTN3, CDK14, BTN1A1, ARPP21, PRR5, GIMAP6, PLPP3, EFCC1, PTPN14, DSCAML1, FYB1, CLVS2, P2RY2, CRYGN, CFAP92, SERINC2, PLK2, NAV1, KBTBD13, PGLYRP4, PTGER3, SLC43A2, ACVR2A, PBX1, LIN7A, SMOX, BTLA, PPAN, LMO2, EGFR, RORC, HES1, DPF3, ITGA2, CHRNA9, MED12L, TGFBR3, SOX5, MARCHF1, NINJ2, CHRNA6, ALDH1A2, BHLHE23, IL32, ASIC1, SH2B2, ELFN2, CSGALNACT1, ACOXL, ZBTB46, SLCO3A1, FXYD2, CDH1, PLAAT5, PTK2, CD6, MMP9, HOXA9, MFSD2B, RASGRP1, TNFRSF13C, SERINC5, SLAMF7, LRRN1, OLFM1, CYYR1, BNIP3L, TBC1D9, SAMSN1, GLP1R, ABTB2, FCER1G, PARM1, LDLRAD3, CRYBB1, SHFL, JAML, VEGFA, ST8SIA6, RIMS2, PPP1R26, ALDH7A1, TAL1, GPR183, DISP3, VIPR1, ZNF385A, ACACB, F2RL2, DMTN, FHIT, ADGRE2, HLA-DQA1, LAPTM5, PLEKHG1, RNASE2, HOXA5, CRTAC1, CD244, ARHGEF17, NFE2, CD40LG, DNTT, CYB561, TGFBI, SLAMF6, ZNF660, CD300E, TNFRSF4, RHOU, CST3, CD1C, CHI3L2, HS3ST3B1, P2RX5, CD4, PPEF1, CYP46A1, RNF168, HOXB3, FLRT1, THEMIS, ZFHX3, FSTL3, SH3PXD2B, ENPEP, LAG3, CAMK4, PTCRA, CALD1, PAFAH2, GCSAML, CALN1, PLXDC2, CX3CR1, IQSEC1, TAMALIN, GFRA3, APCDD1, CCNA1, NLGN4X, TCERG1L, TSHR, ZNF366, PLSCR4, CA6, PNOC, GNAL, C1QTNF4, ZNF439, MYO18B, PI16, FXYD6, CALHM6, NKX3-1, SIT1, CD1A, RBMS3, DUSP4, DUSP16, ITGAX, OLFML2A, ADAM19, FAM110A, ITGB5, S100A8, THBS1, NNMT, LIMCH1, RASL12, MPEG1, PRKCA, JAZF1, MYCL, S1PR3, CD40, PDE7B, PTMS, FAM124B, STEAP3, B3GNT7, CLCN4, CD28, RASA3, NPR3, GLIPR1, HEYL, CCR2, ADCYAP1, MYO7B, SEMA7A, CD247, FCRLA, GRAMD2A, PPAN-P2RY11, ARHGAP24, HOXB6, PTPRM, WFS1, SLC2A6, CXADR, CLDN5, HOXB5, PDGFC, GIMAP8, CLEC12A, SMAD3, NCR2, SYNE1, GPR17, ANKRD33B, DMD, FAM171A1, MNDA, DKK1, P2RY11, CA2, GFOD1, FCN1, TNS3, CCRL2, MGAM, GAS1, SCGB3A1, RBPMS, PITPNM2, EFEMP1, KIF26B, HOXA10, CD80, TNFRSF18, GLI2, SLC7A3, BATF3, PPP1R1C, ADAMTS10, MEF2C, RXFP1, PDE3A, PACSIN1, RAB20, KIT, TACR1, SHANK1, VWDE, SACK1A, SETBP1, SMPD3, HOXB2, ASCL1, F2RL1, NMNAT3, ICOS, IL13RA1, GPR15, FAM81A, MYO1B, SLAMF1, MYCN, MPO, OAZ2, PDLIM1, GRIP1, ACE, GPSM1
Column: 41467_2019_10510_MOESM6_ESM.xlsx-SuppData3-symbol
Caption: (days 14 and 24), and identified 468 differentially expressed genes (Fig. 5a, Supplementary Data **3**)  Supplementary Data 3

Paper: PMC6606637
